Paper: PMC6071808
Source: Rummagene, which extracts columns of genes from supplementary tables. Genes are given as human symbols even where the study used another organism, and not in the table's order.

Column: EHP2085.nxml--Top_upstream_regulators
Caption: newborn cord blood (p=2.1×10−3 as calculated by IPA using the right-tailed Fisher’s exact test) (**Table 3**)  Enriched upstream regulators of differentially methylated genes, from Ingenuity Pathway Analysis (IPA)Newborn cord bloodmiR-210NEAT1DNMT3LCREBBPFSHMaternal bloodActinoninLRPPRCRAD21DAP3CTCF
Genes (7): BRD2, CREBBP, CTCF, DAP3, DNMT3L, LRPPRC, RAD21
